Paper: PMC5830358
Gene lists read by software from the paper's tables and supplementary files (Rummagene). Names were converted to human gene symbols, whatever the organism studied; row order is not kept.

Column: jrd-64-049.nxml--Genes
Caption: housekeeping gene, glyceraldehyde-3-phosphate dehydrogenase (GAPDH), as the internal control. Primer sequences are listed in **Table 1**  Primer sequences and product sizes used for qRT-PCRGAPDHCyclin BCDK1HO-1GCLCSOD1eif-1ahsp70.1
Genes (5): HMOX1, GCLC, SOD1, GAPDH, CDK1
